Paper: PMC10868699
Source: Rummagene, which extracts columns of genes from supplementary tables. Genes are given as human symbols even where the study used another organism, and not in the table's order.

Column: JAVAR-10-738.nxml-Table_3-Nutritional_content
Genes (6): AKT1, CFTR, CP, DMPK, NRG1, TRDN
